Paper: PMC3620060 (part 4 of 8)
Gene lists read by software from the paper's tables and supplementary files (Rummagene). Names were converted to human gene symbols, whatever the organism studied; row order is not kept.

Column: pone.0060788.s002.xls-siRNA_R522G_DE_p-Gene
Genes (1748): GPI, ANLN, EPB41L2, MTX1, PCNT, DYNLRB1, ANXA5, TGOLN2, HACD3, FAM120A, DLX2, SLTM, DDX23, CANX, FNDC3A, WBP2, PI4K2B, MAP9, EIF4G1, ANKIB1, PSMA4, TCF20, NCAPD2, BEX3, GTF2I, ATAD3B, AP3B1, ABR, COG2, INTS14, SPCS1, SLC4A7, TMEM165, SSR1, AKAP9, NUP133, ACAA1, NEK8, NOC2L, PLAG1, MRPL34, GNL2, PRKAG1, DPH5, PSMA3, PRKAR2B, CEP170, TBCA, CSN3, TRAPPC1, COPS7B, ZNF770, CNTRL, CDC42BPB, FBXL5, DNAJC13, WRNIP1, UBR7, DSE, PSAP, RPL32, SCML2, GATAD2B, MAP3K21, CFAP36, ROBO2, XPO6, STAT3, CTPS1, KAT6B, POLR1A, FUBP3, CD2AP, COL14A1, DLG3, HAT1, TAF3, ASCC3, B3GLCT, NAT10, PSMC5, TMEM245, KDM2A, MBD2, ACVR1B, MAP3K20, TMED2, BTBD7, CUL3, TIMM13, TFRC, PGD, BAZ2B, NOC3L, TBK1, WDR90, CBL, TNNT1, PTPN13, MFN2, PRDM16, H1-0, BAG3, YME1L1, CYP2U1, PPP3R1, PPP4C, TMSB10, MRE11, CPSF2, MTMR2, SYNE1, SLC3A2, DPYSL4, SEC31A, LSM2, TRIM44, SEC23A, ZFHX4, LRCH1, CCNB1, UBR3, GLS, HPCAL4, SERINC3, EGR1, STK26, ZFC3H1, PFKM, ABL1, CGN, AKAP11, CNTN1, SYNJ1, TSC2, ARHGEF12, RANBP2, BTAF1, CDV3, PPP1R11, EHBP1, SPECC1L, PSMD8, SETD5, ZC3H7A, FBXL6, CFDP1, GPATCH8, MRPL32, TMEM131, C2CD5, CDC40, RPL5, INSIG1, N4BP1, NKX6-1, MAP4K4, SAMHD1, FBXL3, PPP1CC, AGO1, BLMH, GFPT1, SSBP1, TPD52, DDX46, MAP1LC3B, FOXF2, CTSA, TYW3, TMEM248, SFPQ, BAZ2A, KARS1, ERLIN1, FLT1, PDE4DIP, C9orf78, CNOT1, SLMAP, TUG1, GAPVD1, LAMB1, BTG3, APLP2, STT3B, ISG20L2, RABEP1, NR1D2, RLIM, PASK, TWSG1, DCTN4, NDUFS5, STT3A, UPF3B, ARL3, PCMT1, SNX2, FTSJ3, DIS3, CTNNB1, BNIP3L, PSMB2, COX7C, NEO1, LEO1, GPSM2, PROCR, CDKN1A, EIF3G, RAB10, GNG12, HELLS, ATP6AP1, SLC4A1AP, AMOTL1, SLC35A4, EIF3I, TPR, RTN3, DYRK3, GPC4, PDCD10, SPECC1, GNAZ, PRPF8, BUB3, NOTCH2, EIF5B, PRKAR1A, SRP14, USO1, GLG1, SRSF2, PRR14L, ACAT1, PPP1CB, HEATR1, HNRNPM, IBA57, CLTC, TAB2, ASNSD1, HSPA4, DHX15, SLC43A2, MYO1C, STK38, SKIC3, CCNK, TP53BP1, PIAS3, RPS6, MAN2A2, DOCK7, SUZ12, CENPF, HIVEP2, YY1AP1, RABGAP1, CHCHD10, SEC63, PCTP, CHD6, CCT5, KLC2, MTHFD1, ARFGEF2, ADD3, CCDC117, C11orf24, SAT2, MIER1, ALDOA, RUVBL1, PUS1, MTUS1, EXO1, EPB41L1, FRMD6, SYAP1, HSP90B1, TLK1, EIF2AK1, MAP1A, ECT2, JPT1, NRIP1, NSUN2, SNX17, CCT2, EP300, HDDC3, BIRC6, MSH6, PDCD6IP, GOLGA5, USP40, BIRC2, ZNF326, MAP4, SRRM2, CLSTN1, MED4, SPTLC2, SLC4A8, ATP11C, ILF3, CPSF6, PIK3C2A, ECPAS, RRP1, RNF167, DAZAP2, MRPS33, LIN28B, HDAC4, SETD2, PLAT, ECI2, ACTR1B, RTF1, CCDC186, GCLC, GPHN, UBR5, NUP160, CDON, FUCA2, LUC7L2, TXNIP, CBX1, DNAJC10, VPS4A, GART, MRPL22, SMARCD2, ZNF664, RNF213, KIF2A, NPAS2, PNN, PARP1, UXS1, HMGCR, MRPS27, IFT81, METAP1, PTK2, ADGRL2, ACP1, ESD, PSME1, TUT4, GPS1, SRCAP, E2F3, PTPRA, USP9X, ACIN1, PTPRK, SPAG9, NPEPPS, HSPA13, ZNF24, RNF38, DARS2, ENPP1, NFE2L1, ZNF106, KHDRBS1, PEBP1, ATP5IF1, SIN3A, ARHGEF3, UQCRC2, CLASP2, IPO5, UPF2, PRP4K, YWHAE, TMF1, ANP32B, EEA1, PFDN2, PAXIP1, FHL1, DMAC2, IREB2, CDC45, UBE2K, ARPC1A, NDRG1, ZBTB4, MAK16, SMARCC2, TRIP13, RBL1, APP, ATF6B, NCAPD3, CPE, SEC11A, TCERG1, SPTAN1, USP47, LDB1, MED13, DNAJC21, ZER1, SMCHD1, CEP120, CALCOCO2, SNRNP200, TRIP12, IFT57, MARF1, RNF216, TOR4A, ADAM9, GATAD2A, BAZ1A, NMT1, PLOD2, SUMF2, USP28, NCOA5, HIF1AN, DDX27, ZNF318, CDC42SE1, EPS15, CBX5, DST, ETFA, BECN1, TAF4, TPM1, EWSR1, ABRAXAS2, ZFYVE26, RPL30, DNAJC7, THOC2, KIAA0232, MTMR1, EZH1, VEZT, MPHOSPH9, DCBLD2, SIKE1, CCT4, RAPGEF1, SMARCAD1, SCAMP4, AHSA1, MANF, KIF23, G3BP2, S100A10, DDX18, PMPCB, NOM1, PBXIP1, MTPN, MAVS, ZNF644, TTI1, SH3GLB1, CSDE1, SCAF4, NSD1, EFNB2, PTPN12, MRPS5, INTS8, DICER1, PAIP2, EMSY, DENND11, PRICKLE1, NSRP1, ZFYVE9, TMEM263, RPL18, GTF2H1, HERC1, NDUFA6, STX6, GOLGB1, TBC1D25, ARID4B, RFX7, CUEDC2, GSE1, SOS1, OSBPL9, AMOT, SAV1, OSBPL11, SLX4, LAT, MAP1B, UNG, PAFAH1B1, UBE2Z, MED1, FGFR2, CYTH1, ATPAF1, ELOA, EMILIN2, UXT, EMC10, ATP5MF, NOP58, GMPS, NET1, ZKSCAN1, RIF1, TEX2, RPN1, NACC1, OXLD1, ACTR3, MPHOSPH6, PHTF1, VPS26A, C1QBP, RIOK1, TIMCC, FMR1, ESCO1, NOP14, RBM34, SMC2, CCDC43, TNFRSF10B, OSGIN2, MTIF3, CS, CKAP5, RHOB, ALDH1A2, SERBP1, MEIS2, PDLIM1, LYAR, RAB7A, HEXIM1, LAMP2, RPS23, EPHA3, TKT, PIK3R2, ROCK1, BLTP2, METTL9, POLD3, MCM3, DIP2B, FLNC, MASTL, SLBP, STX12, CIT, GZF1, PRDX2, IGF2R, CENPU, RFLNB, RBM17, SH3D19, NABP2, RRP36, DERL1, MCM7, ZNF445, ERO1A, SPDL1, CCND2, RNF220, ZMYM1, HMGN5, PCNX1, HSP90AA1, NEFM, PRRC1, MBNL1, MAFG, KREMEN1, KAT6A, ALDH9A1, SH3PXD2A, FURIN, CCDC92, NUDT21, PLS3, RBFOX2, FAM222B, SACK1D, RRM1, EIF3L, FBH1, RANBP1, SLC39A6, CEBPZ, PRKCSH, USP33, ATG13, IDE, ATP13A3, ZNF280C, ZMPSTE24, TRIM33, SRPRA, SYTL5, NID1, DCLRE1A, CNTNAP1, HDAC3, PCNA, P4HB, GPR107, SRP72, WNK1, RBBP8, KCTD5, ADD1, SLC25A25, FNBP4, PSMD1, TTC1, ADSL, PDIA4, ITCH, SEC62, ZNHIT6, RAD23A, NFYA, ZDBF2, TENT4A, SERF2, RP1, SNX4, TBC1D9, MRPS9, KMT2A, TNPO1, LRBA, SRBD1, RPL14, AQR, IPO7, OSBPL1A, ZMAT2, NT5C3B, BTBD2, GPATCH4, TMEFF1, SRP54, ESYT2, PYCR3, BTF3, BARX2, SHPRH, EPHA4, CBLL1, BCCIP, APC, KIDINS220, ZZZ3, MOV10, PLD2, ANKRD40, MRPS7, ZFR, ITGB1, COPZ1, CNN3, YOD1, PCCB, SLC25A13, INVS, SMARCC1, BCLAF1, ZNF609, PGK1, PBRM1, CDS2, NR3C1, CHD7, GNAS, FEM1B, IDH3G, PSMA5, KHSRP, BRCA2, LSM14A, STAG1, RAVER2, FAM193A, PRPF40A, TPPP3, CLGN, ALYREF, TOP1MT, AGTPBP1, NCAM1, NDUFB5, TRRAP, ZBED5, ARPC2, CDCA7L, KNTC1, PSEN1, ITPRID2, NIN, SMC5, BRCA1, TNFRSF10D, PRPF38B, RPL4, CAPRIN1, NCOR1, ZCCHC9, BAX, CD276, AFTPH, PLEKHA1, SMC3, DDX1, NCKAP1, UNC5B, CAMLG, PPIG, IGFBP5, GSPT1, MID1, CHTF8, EYA1, TCEAL4, CENPE, YLPM1, PCGF2, NCAPG2, CEP295, ZC3H13, ASPM, LAMC1, MAT2B, MYH9, NKAP, TTC17, PDHB, HSPH1, RAD23B, GPBP1, MYB, RSBN1L, PRKDC, ZBTB40, MGA, VPS13A, PAF1, MKI67, NUP210, MAP7, MAP7D3, GLO1, SSH1, ARHGDIA, POLR2B, CHD8, PUM3, RALBP1, TCFL5, RSRC2, NIPSNAP2, RNH1, GABARAP, MDN1, TOP2B, LTA4H, MYO6, GNL3, SUPT16H, NBR1, SUPT4H1, ILF2, IVNS1ABP, CHD1L, FASTK, FAF2, COPB2, FIGNL1, CUX1, BOD1L1, TRIM14, DCAF1, OSBPL8, ABL2, RIOX2, LYSMD3, RACK1, UBA3, GIT2, HNRNPR, TRAPPC10, CCAR1, IMPDH2, CCDC34, BUB1B, PIP5K1C, CHD4, CPNE3, TOP1, NR2F1, ARL6IP5, MDK, MRPL20, HSBP1, MED25, KIF11, PHF20L1, IWS1, GMEB1, RAB5C, TAF5L, BCL9, HEY1, SENP6, ANKRD28, IGF2BP1, FZD5, EFTUD2, ERP44, LARS1, TOMM34, B2M, HNRNPA0, FANCI, EEF1G, EIF4EBP2, ZHX1, GPS2, HNRNPDL, RHOA, CTR9, RPAP3, OPA1, UBE4A, DAP3, SORL1, TMED10, DDX21, USP37, MBD6, PABIR2, VHL, ARHGAP17, EEIG2, AZIN1, ZCRB1, STK38L, DNAJC8, FXR1, VPS35, RTRAF, ABHD10, CLINT1, WASHC5, SERPINB6, PRDX1, RNF4, CUL4B, PFKP, NASP, ACBD5, CCNI, SUPV3L1, NENF, LDHB, TAF9, DUS3L, NUFIP2, GLI3, PI4KA, CWC25, LUC7L3, NAP1L4, PHAX, MED14, CYFIP2, MRPS22, MINK1, TRMT112, EIF2AK4, WDR35, FNIP2, TRMT61A, SERPINB1, ARFGEF1, DZIP1, BTBD1, IMPACT, EIF3M, PHKB, FBL, MCMBP, RSL1D1, PPT1, SLC7A8, CFL2, COX15, MAP3K1, STMN1, MAP7D2, GNAI2, AUNIP, CALM3, GPR180, DIAPH3, PAPOLA, TLN1, TAX1BP1, MACF1, NUCLEOLIN, GOLGA1, RAB3GAP1, YWHAG, EIF3C, CLN5, FERMT2, BRD9, THRAP3, ATP2B2, FYN, ELOVL6, AOC2, RNF6, ARL2, RAB3IP, DCTN1, PNMA8A, PIK3R4, ARG2, RBL2, CSNK1D, RNF20, ZCCHC14, USP7, ZBTB11, BNIP2, PEX19, CCDC47, CNTROB, MLLT10, KNL1, ATXN1, HECTD1, SEPTIN6, ASH1L, UACA, PKM, NRBP1, IL13RA1, NF1, EEF1A1, NCOR2, TMEM43, CDC27, URI1, CKAP2, RRP15, FIBP, CETN2, AARS1, UBA52, REEP3, ERCC3, AFF4, MYO18A, AIMP1, SNRPD1, NAP1L1, ZDHHC7, STAM, SECISBP2, NBN, OVGP1, DNTTIP2, MADD, PTCD3, CYP27B1, YWHAB, CACHD1, RPS11, CHMP2B, TIAL1, HADHA, RANBP9, ASPH, PDZD8, UBTD2, AHCYL1, QSER1, STAG2, NEMF, NPAT, MAGED2, DHRS2, NAXE, LNPK, BPTF, PTDSS1, FYCO1, NCOA6, SMARCD1, SKIC8, LRRC8D, RPL36AL, HNRNPU, PSME4, HTT, SCARB2, CALU, EXTL3, CDH2, KIF5B, PWP1, IFT54, PARN, CMTM4, PXK, ZNF703, PPP2R2D, ARL5B, CSNK2B, PIKFYVE, MT-ND5, DYNC1H1, ANKRD17, CALR, C5orf15, ZNF711, SMAP1, PIGK, PHPT1, NKRF, KRIT1, TSPAN3, SRSF4, CASP8AP2, EPRS1, ENPP5, NOL11, WDR45B, NME1, SMARCA4, NSD3, SULF2, SMAP2, PFN1, DROSHA, LRCH2, DTL, CTNNA1, MYH10, MSH2, GANAB, PABPC3, PXDN, TUBB, SNRNP48, ATP5F1A, RUFY1, LUZP1, R3HDM1, PRMT2IP, TTPAL, NPTN, DDX3X, FLOT2, SLC7A6, ATP2B1, SNAI2, ACTR2, S100A13, POLA1, DNAJA1, HNRNPF, AKAP12, GOLIM4, SDHB, CC2D1A, MBD4, ZRANB1, ERC1, VPS33A, FKBP5, REV3L, IRS4, MTR, RPL11, ACTB, PAG1, GINM1, HPRT1, ROBO1, PHACTR4, RBSN, ENAH, RPL28, FBXL20, STAT1, NBPF3, ANKRD50, DDX5, JAM3, KIT, TCOF1, WDR1, RPS24, CORO1C, LARP1, HES6, XRN1, CAND1, RTCA, TMEM109, ACVR2B, DPP9, SASS6, RPS4X, PPIP5K2, PAXBP1, L3MBTL2, TRPC4AP, AMD1, CFL1, TRIM6, RAB4A, FAM199X, YTHDC2, IDH1, MEX3A, DONSON, PPP1R15B, SSX2IP, EXOSC10, PPP2R2A, MORC3, GDI2, FAM162A, PACS1, REEP5, KDM1A, SYT1, ATP5F1B, RAD21, AP3D1, MYC, PRR11, HIPK3, CLSPN, CPVL, XRN2, SOCS4, MTHFD2, TENT2, SFXN1, RYK, TP53BP2, KLHL8, CUL4A, KIF5A, MRPS15, LRRFIP1, SLC38A1, EXT1, MYO1D, SMC4, CERK, JAK1, MSANTD4, TARS1, ESF1, RNF41, COX7A2L, CDC5L, TBC1D14, CWC15, TCEAL8, PUM1, BMS1, SMURF2, SPTBN1, SF3B3, HSDL1, EPHA7, OPTN, DENND5A, WASF1, HNRNPH3, VEZF1, FH, ZNF507, TIMM17A, SLC1A5, MSL2, ZNF292, CHD1, ZNF646, MAGI3, HNRNPH2, UFC1, TMTC3, PRPSAP2, PDIA6, MKLN1, THUMPD3, USP48, TAF7, MCCC2, MAPRE3, LIMA1, SF3A1, MRPL51, VAMP3, TRAP1, SV2A, TBC1D4, NUP153, ZEB1, RBM15B, HSD17B4, CUL2, CASC3, ANKRD11, CCNG1, CDK4, FLNB, PPARD, LBR, AUTS2, ARF1, GAPDH, GPN1, BBX, TUT7, RC3H2, ATP6V0E1, RAB5B, NIPSNAP1, PPP6R3, STAU2, SDAD1, TRIR, MEPCE, FOXP1, AGL, RBM12B, PSMA1, RUFY2, PRC1, ZFAND2B, CTDSPL, GDI1, HBS1L, MTURN, LMAN1, SCARF2, ZNF592, MCM2, FLG, LMBR1, SF3B2, BRK1, NUP43, COTL1, RPL31, HDLBP, SNAP23, MIS18BP1, FXYD5, GTF3C1, MRPL24, RPS6KA3, ZNF512, DHX9, LTB4R, SNRPD3, HSP90AB1, TTC23, GET3, PCDH7, PDAP1, CAD, TYMS, ASXL2, DSC3, TPX2, TBL1X, RSRC1, SMC1A, DOCK4, PARP2, SLC30A9, TACC3, SNX9, EPB41, YRDC, SESN1, RPL19, SNW1, CRK, PITPNB, HIP1, NDUFB11, GRSF1, TOP2A, CSTF3, LTN1, NXPE3, ATP6V0E2, ATF3, DNMT1, SEPTIN11, PRPF39, ZNF768, MANEA, TIA1, GDF11, DHX37, CEP170B, SMARCA5, HDAC2, BFAR, NUCB1, SORT1, RFC1, BORA, FBN2, NECTIN3, SGCB, PRRC2C, CRTAP, ORC2, ERCC4, HTATSF1, ALDH18A1, DIXDC1, RAC1, CCPG1, HINT3, IK, ADNP, UBA1, PRPF3, ANTKMT, KIF1A, DIAPH1, WSB1, OXSR1, RNF214, RPGR, PGM1, PCLO, PLAGL2, JUN, PCM1, ITSN2, CARM1, TMEM184B, ANKRD27, KPNB1, PPM1G, LRPPRC, SNAPC4, FZD6, PTPN9, RBM39, ATP1A1, RPS14, DHX40, KMT2E, OS9, SMARCAL1, TSLIG2, EIF3E, NEK1, RYBP, FSTL1, PLEKHB2, MRPL17, TNRC6A, PIP4K2A, HNRNPA2B1, MAML1, LARP1B, PHTF2, BOD1, ACADSB, ATP6V1G1, HEXB, TRIM56, DKC1, YES1, EEF2, PFDN5, PABPC1, QKI, USF2, BAG6, CLTA, KTN1, TOMM70, IFNAR2, SON, XPO1, PMAIP1, GPBP1L1, MRS2, DDOST, GOLGA4, RPN2, CFAP97, SLC39A14, SERINC1, TXN, TES, EIF2S3, APPL1, TOPBP1, SAMD4B, APEX1, RARB, DDIT4, RADX, TUFM, BSDC1, SALL2, RBBP5, GBF1, XYLT2, PPP1R8, TNRC6C, RAPGEF6, CLPB, POGLUT3, NEFL, TNFAIP1, NSF, SMG1, NUP205, SLU7, USP24, LARP7, ATAD2, TSC22D1, DENND4C, PHIP, UCHL3, SBF2, TOM1L1, SSR2, MGARP, TBC1D9B, GOT2, EPHB4, REEP2, TNIK, CTNNAL1, TRPM7, TTK, SKP2, C1orf21, AEN, ATP6V1F, ITM2B, LRATD2, GTF3A, OTULIN, TMCC1, ATF7IP, VGLL4, SSRP1, MMACHC, CBX2, HNRNPD, MFAP1, GPX4, RSF1, FAM217B, OBI1, DNAJB6, PAM, ATP8B2, TRIM11, TAF2, FAM32A, STAM2, ANP32E, NSD2, DUSP3, EIF3H, MYL6, NUP88, MPHOSPH10, AIFM3, TRMT10C, NUSAP1, PLCB3, CDC123, NNT, KLHL23, UBE4B, DPYSL5, PHYHD1, CREB3L2, ARHGAP11A, PPIL4, ADAMTS1, ARL6IP1, PRCC, BLOC1S5, RAD50, NR2F2, TSR1, HDAC1, MBD3, TNKS2, USP15, EML4, COIL, CCT6A, RDH11, RAB23, STX3, CIAO1, MAN1A2, GNB1, ANKRD33, C19orf12, PHLPP2, PHACTR2, HOXC6, FBXO22, HMGB2, DLG5, TIAM1, SLK, METAP2, NUP214, BABAM2, ICE1, ZDHHC5, RAPGEF2, DIDO1, ADAM10, CIZ1, EIF4G2, KPNA2, TPT1, C6orf89, KLHDC3, U2SURP, CELSR3, SCP2, RBM28, SLC37A3, SAR1A, NCOA1, SGPL1, UBXN7, UTP25, ANXA2, NGFR, TAF15, ARID5B, IPO8, QRICH1, MCM10, CPT1A, TLE4, PIAS1, ARHGEF11, ACACA, RAB11A, LYRM7, PSMB7, FAM13B, VPS13B, SQSTM1, SLC16A1, MICU1, LMNB1, ZFP64, VCAN, LCOR, DHX33, ROCK2, ATR, GFM2, ZRANB2, CASP7, TMEM50A, DNAJC2, WIPF2, RNF145, ANKHD1-EIF4EBP3, IQGAP1, PAPOLG, SMG7, CTTNBP2NL, HDGFL3, EXOC1, FANCD2, ZC3H11A, UGGT1, UBXN1, MBTPS1, PPFIA2, GNPAT, AGK, WDR44, NUCKS1, EXOSC1, PRDM4, PALLD, SPRYD3, BRWD1, THYN1, SASH1, HSPA8, USP25, ATP6V1B2, SLC52A2, ZNF146, BAZ1B, UBA2, FUBP1, ARHGAP35, PRDX6, KDM3B, TXNDC12, H3-3B, ANKFY1, LRP12, DNAJC5, EIF2A, RHOC, KIF3B, FUNDC1, C19orf53, GHITM, SBNO1, DLD, PPP2R5C, USP16, HDGF, AP2B1, EIF3A, VAPB, UBE3C, DDB1, DEK, PPDPF, PTPN14, EIF3K, NIPBL, YIPF5, NFE2L2, AGGF1, PYGL, NOXO1, MLXIP, DYNC1LI2, RB1CC1, TRIP10, CLPTM1, NDRG4, RPA1, R3HDM2, COLEC12, RBMX2, WDR43, SUPT6H, RPL27, FTO, PATJ, RB1, DSP, ISY1, BAP1, KPNA3, HAUS8, IFT74, MTMR4, EIF5A, BLCAP, ARHGEF6, MSN, DPYSL2, SMARCA1, CWC27, HMG20A, PARD3, HUWE1, RBM25, ZBTB35, MLX, CSE1L, LPCAT1, HYPK, APOOL, AIG1, CREBBP, LRP1, HAND1, SRSF10, RBM3, ATAD3A, STXBP1, NCAPH, KDELR2, FNBP1L, MYO19, SLC6A15, MXRA7, MAGED1, SRSF5, RBBP7, DBR1, KLHL9, CTCF, ZC3H15, IARS2, MGME1, CIRSR, GALNT2, UBAP2L, EIF3D, RAN, CLCN3, PITPNA

Column: pone.0060788.s002.xls-siRNA_R522G_DE_p-Ensembl_gene
Genes (1886): RNF214, PLAT, ATP6V1F, PRPF3, TOR4A, EWSR1, PHACTR2, MORF4L2, TAF5L, SASS6, UBR7, FUBP1, TAF4, SRCAP, NDRG1, FUNDC1, TEX2, PTPN14, CDK12, SF3B3, BBX, REEP3, WBP2, PHLPP2, IMMT, USP24, TARS1, GPS2, AIG1, RAB4A, ROBO1, RPL32, MRPS22, USP28, MRPL17, FANCD2, MIS18BP1, RPS14, DHX40, ZNF609, GPN1, RSL1D1, MKI67, MAP3K20, CTR9, IREB2, TBC1D25, ACTR3, NUSAP1, RYBP, SBNO1, WIPF2, PRDX2, NEMF, TYMS, PAM, CETN2, ARPC2, SRPK2, UBAP2L, STAU2, DYNC1H1, SLC25A25, NR2F2, EMC10, RTCA, ZNF106, HNRNPH2, ZNF318, DYNC1LI2, SLC25A13, NUDT21, KTN1, DHX15, FOXM1, FRMD6, UPF2, PEX19, ILF3, RPL11, HES6, MCM10, MBD4, EIF2S3, ACIN1, SMC1A, KLHL29, GNAS, MAP7D3, STK38L, JAK1, ITSN2, RPN2, RLIM, SECISBP2L, PSMA1, SRPRA, SMG1, TPT1, DNAJC7, XPO7, ZFAND2B, BNIP3L, TMED2, USP7, UTP25, MORC3, CARM1, GTF2H1, TYW3, CBLL1, LUZP1, C6orf89, TSC22D1, SON, MARCHF7, DNAJC8, PCTP, TAF2, CKAP5, CDC45, RACK1, CLTA, EHBP1, PROCR, PPT1, ELOVL6, ARHGAP17, HAUS8, TRMT112, EPHA4, GSE1, SYT1, NFE2L1, CEP135, TUT4, CREB3L2, PNMA8A, GDI1, ARRDC4, UNC5B, PIK3C2A, EIF4G1, EPB41L1, RRM1, ITGB1, TOMM34, COX7A2L, RBM34, ARHGEF11, FBXL6, DDIT4, HIF1AN, MTMR4, MED4, FASTK, HNRNPL, PARP2, ESCO1, STT3A, PIKFYVE, TWSG1, UFC1, G3BP2, ACADSB, ANXA2, BPTF, R3HDM2, RRP36, UBAP2, ATAD2, CPSF3, IWS1, FLNB, PPP2R2D, GATAD2A, KAT6A, CCDC92, DEK, PFKP, PRKAR2A, CAST, TRPC4AP, HSPA4L, DDIAS, SHPRH, ACTB, NIPBL, GANAB, TBC1D9B, TENT2, ASNSD1, THUMPD3, ATP2A2, ARHGAP11A, TMEM245, HSPH1, RPA1, ATP5MF, SSR1, SKIC8, TMEM109, OSBPL8, MRPS15, PIGX, ESYT2, CSE1L, NUP210, ARCN1, CMTM4, ZC3H13, EFNB2, YY1AP1, ATAD3B, NAT10, PIK3R2, MKLN1, EIF3G, SESN1, PCLO, ZEB1, PWP1, EEF1A1, PSAP, VPS26A, SF3B2, ANKIB1, KIF23, HDDC3, U2SURP, ADGRL2, DCAF1, CUL3, DUSP3, PNN, VCAN, NOL11, SNW1, ATF7IP, RAD21, MEIS2, CAD, SUPT16H, PHF6, CNOT1, CCT2, NSRP1, RPL36AL, SNAI2, THRAP3, USP25, IDH1, ZRANB1, SLC16A1, WNK1, FTSJ3, FIGNL1, HOXC6, FAM32A, STAM, CSNK2B, ZDHHC5, ITSN1, PBXIP1, STX3, RIF1, THYN1, COTL1, UPF3B, HYOU1, SLC35A4, REPS2, NUP160, TRIM11, TNFRSF10B, ATRX, PDAP1, DONSON, C1QBP, BAZ1B, USP15, SEPTIN11, VPS33A, EML4, FNBP4, CHD4, KIF2A, USO1, SULF2, SIKE1, LUC7L3, PARD3, NUP205, TGOLN2, UBA52, ALDH1A2, RAB5B, TES, TENM3, CBX5, DZIP1, MBD3, FURIN, EPB41, ARHGEF3, DNTTIP2, CFAP36, RBM39, RAC1, RPS11, TIMCC, CHMP3, ZDHHC7, HEXB, KPNB1, MCMBP, TNFAIP1, FLOT2, TOP1, UBE4A, PHPT1, UBXN1, FAM120A, SERINC3, TAF3, CREBBP, LDB1, SRSF5, HSD17B4, ATP6V1G1, ANKRD17, ITCH, NF1, IFT74, CLPB, RUFY2, PRKAR1A, SMARCAL1, ZNF703, ACTR2, KIF11, FUCA2, SRPK1, BAZ2A, MYO18A, ASCC3, TSLIG2, ILF2, MYB, SLC39A14, STAG1, SNAPC4, GTF3C1, SMARCC1, ZNF292, SUN1, CLIP1, B3GLCT, SEC31A, CUEDC2, SLITRK3, PRR11, TIMM17A, ABL2, USP16, RUVBL1, SYTL5, LUC7L2, CDC5L, CENPE, DDX5, NCAPD3, CCDC186, HDAC2, MFAP1, OTULIN, SMARCD2, SOCS4, BLMH, UBE3C, RP1, CHD8, TBC1D14, FTO, RPL13A, PBRM1, NUCLEOLIN, GOLGB1, N4BP1, PDCD10, PCBP2, LDHB, NCOA6, EPB41L3, MBTPS1, CYP2U1, ZNF644, CALD1, MICU1, GPSM2, NID1, ZFP64, MGARP, MRPL43, UBE2K, SH3PXD2A, AARS1, CHD6, PITPNB, SV2A, FAM162A, PLAGL1, HINT3, DCLRE1A, SFPQ, MAP1LC3B, CDC40, NOP14, L3MBTL2, NRIP1, ZNF146, CCDC157, SAR1A, H1-0, USP34, NIN, CCAR1, TASOR2, ZFYVE26, WASF1, ENAH, IDE, RAN, ZFHX4, PDE4DIP, RNH1, HAND1, IGF2R, TAX1BP1, PYGL, ABCC5, HBS1L, NPEPPS, TMEM50A, FERMT2, DENND5A, TSR1, TMEM184B, HERC1, NDUFB5, NFYA, HDGF, DNAJC5, CLUH, EXOSC1, SYAP1, TRIM56, ISG20L2, ASAP1, PCNT, PARN, DARS2, PTPRK, CALM3, ADD3, DPYSL5, IFT81, RALGAPA2, HNRNPA0, RB1, SERINC1, FH, ESF1, UBA1, QRICH1, NOP58, SECISBP2, HNRNPH3, DENND5B, IVNS1ABP, ZNF711, PRPF40A, TTC8, ZBTB4, TIMM13, BUB1B, TMEM255A, IGF2BP1, AKAP9, MRPL20, LARP1, PABIR2, UBE4B, SMC3, RNF216, SLC4A8, COX7C, POLD3, DDX3X, PTPN9, TCFL5, USP47, PRR14L, MRPL34, RBFOX2, KIF5B, WDR26, SETD2, NCOR2, GPATCH4, NUP133, CFAP97, MRPL24, CCNB1, MRPL11, SLC4A1AP, MAST2, RHOC, EMSY, ATP2B1, MRPS9, PSME1, SLC30A9, RPL5, SUZ12, PIK3R4, BABAM2, RAB3GAP1, RPL31, SPTBN1, OXSR1, NCOA1, TBC1D15, WASHC5, ARL3, AHSA1, RPL18, TNFRSF10D, SREK1, CLPTM1, BTAF1, PHKB, TPX2, GNAZ, UBTD2, SNX2, WDR11, RHOB, AP3D1, YES1, SLMAP, LARS1, CNN3, TMED10, GPBP1L1, MPHOSPH10, ATPAF1, PCNX1, RBMX2, ACAA1, RNF4, CFL2, TLN1, HSDL1, CAPZB, CYB5R3, RPL4, PRDX6, RSRC1, TRIM6, CCDC117, ZCRB1, NR2F1, TSHZ1, BNIP2, TMF1, CPVL, RFX7, HSP90AB1, SNX17, TRPM7, KREMEN1, EEIG2, ZBTB40, NUP43, BAX, PSMA3, OS9, CCT3, PHF14, KIAA0232, TTC23, GLI3, CUL4A, NAXE, TCF20, FBL, RPAP3, PLOD2, PPP1R11, CTCF, WDR45B, KIF5A, GNE, RAB10, PALLD, CFDP1, GNL3, IMPACT, RSBN1L, TAF7, CENPF, OSBPL11, GOLGA1, APLP2, VGLL4, SCAF4, EXOC1, PRPF8, LARP7, BCAT2, FSTL1, CC2D1A, ZNHIT6, MAT2A, DSE, NOXO1, FMR1, PHIP, NET1, CNTROB, SPAG9, TMTC3, SNX9, YME1L1, GOLIM4, PRP4K, DLX2, MTHFD1, PCMT1, GOT2, USP8, PHYHD1, TACC3, ASXL2, PTPN13, RGMA, METAP2, AKAP12, CASP8AP2, KIDINS220, KNL1, EZH1, INSIG1, NIPAL3, CLINT1, SETD5, NR3C1, BRD9, CEBPZ, SRRM2, COPZ1, GPC4, RAVER2, ERC1, BCCIP, PHF20L1, SPECC1L, NASP, CHMP2B, PTPRA, BTBD7, DTL, RBM28, SLC38A1, BORA, GART, EFTUD2, SUPT6H, YTHDC2, MBNL1, NOC3L, NCAPD2, ARHGDIA, TTPAL, NKAP, FUBP3, ZFC3H1, MINK1, IARS1, SCML2, SEC63, ANXA5, ARL6IP5, BAZ1A, SSH1, SNAP23, METTL9, GAPVD1, TRMT61A, ATR, ANKFY1, SAMHD1, CIAO1, PPP2R5C, MBD2, FAM13B, PRCC, SSBP1, DDX27, HNRNPA2B1, RB1CC1, NDUFB11, INTS14, RPN1, NOL10, MDN1, EP400, PSMC5, HPCAL4, SPECC1, STAT1, RSRC2, IFNAR2, ARPC1A, RAD23B, USP48, MGA, HEATR1, URI1, PRC1, LARP1B, SACS, SQSTM1, RABGAP1, ATP6V0E2, TIA1, MIB2, BOD1, EXO1, DDOST, EIF4G2, IFT54, EIF3C, NMT1, GSPT1, MID1, GNL2, PTDSS1, RPL27, HSPA8, IQGAP1, NIPSNAP2, PIAS1, UTRN, DNAJB6, SMURF2, APP, NAE1, ZNF326, ATP2B2, PAIP2, TRIM14, SRP54, CHD1, BIRC2, EEF2, CALCOCO2, GCLC, KANSL1, BEX3, TRIP12, GPR180, SYNJ1, NUP153, TOP1MT, DNAJC2, TMEM43, E2F3, COPS3, TTC17, NECTIN3, MADD, PCDH7, RAPGEF2, RBM25, IPO8, ANLN, VAPB, SF3B1, ARFGEF1, GAPDH, HDAC4, CPNE3, MSN, ZNF664, TMEM131, ANKRD50, TRAPPC1, PRDM16, HECTD1, CCDC43, ATXN1, P4HB, BSDC1, MLXIP, CANX, ERLIN1, JAM3, PDIA4, COPS7B, LRCH1, DHX32, NDUFA6, DYNLRB1, CCND2, MOV10, CGGBP1, SNRNP48, SLTM, SDHB, TXN, CEP170B, SSR2, XPO6, YWHAB, ZRANB2, MRFAP1L1, ROBO2, KMT2E, NCOR1, CARMIL1, RAPGEF1, C9orf78, CPT1A, ZBED5, FN1, SH3D19, ARHGEF6, STK38, UBR5, CAMLG, GNAI2, STMN1, WDR35, TOP2A, STAM2, HPRT1, UCHL1, ROCK1, KDM5A, MAT2B, UBXN7, C11orf58, SPTLC2, SERF2, SAMD4B, XRN2, SLC7A8, GTF3A, SNRNP200, SHTN1, SERPINB6, ABRAXAS2, MAN2A2, RAB7A, TPM1, MYO9B, HNRNPD, SLK, SKP2, SLC6A15, PFDN5, USF2, PCCB, MPHOSPH9, PDIA6, SMC4, ERCC4, PGK1, PI4KA, ZNF592, LRP12, CENPX, PPP1CB, GON4L, GALNT2, HSP90AA1, ATP6V1B2, RTF1, CHD1L, LTN1, HNRNPM, CNOT12, PSMA5, PUM1, SSRP1, SERPINB1, AUNIP, ALDOA, NRBP1, SUPT4H1, TMEM165, SOS1, KLC2, EIF3M, MAGED1, CLSPN, PATJ, PPP1R15B, CPSF6, NABP2, FBXL5, TIMELESS, MRPS27, MYSM1, EPHB4, SLC43A2, MED24, SAT2, ADAM10, AGGF1, IDH3G, C19orf12, CDK5RAP2, MRPL22, TNRC6A, CDS2, REEP5, CASP7, S100A13, GPRIN3, ANKRD27, PDHB, ACTR1B, LIN28B, AKAP11, RHOA, SMARCD1, REEP2, RAB3IP, APC, XYLT2, PIGK, SLC37A3, CSDE1, RPS23, RNF167, DNAJC21, NUMA1, MAFG, MAP7, CD2AP, KLHL8, MARF1, VPS13B, HAUS6, TTI1, OPA1, ZNF646, TUT7, CEP120, CUL2, AOC2, FKBP5, PPP6R3, LRP1, TCERG1, PPIP5K2, TMEFF1, PSEN1, HNRNPF, CHD7, COL14A1, OSBPL9, SFXN1, TXNDC12, HIP1, TOPBP1, VPS13A, ATP6V0E1, GET3, ZDBF2, ANKRD40, AGK, UQCRC2, CGN, MAGI3, CCT6A, ANXA6, CLASP2, SERBP1, RAPGEF6, ECPAS, CS, SNX4, ZZZ3, AGO1, AAGAB, EIF2S2, ZCCHC9, KCTD5, NNT, GFM2, KDM2A, DDX23, SMG7, C19orf53, TLK1, NUFIP2, PGM1, LTA4H, MED13, SEPTIN2, RTN3, DPYSL2, SGCB, ZFYVE9, TNNT1, FBXO11, SF3A1, MAP3K21, TJP1, TRMT10C, RBBP8, YWHAG, SMC2, RFC1, BIRC6, AGL, PDZD8, ABR, SBF2, EPRS1, MAP4K4, FGFR2, PRKAG1, SUMF2, DSC3, MAP4, EGR1, GNG12, NEK8, ALDH18A1, DNAJC13, GPX4, MTR, TRIP13, MTPN, BTBD1, TMSB10, WRNIP1, ZBTB35, MYC, BRWD1, SSX2IP, GPI, NR1D2, HSP90B1, RRP15, ENPP5, MAP3K1, TTK, ANKRD28, RBM17, RAB11A, ZNF507, DPYSL4, TPR, PARP1, DERL1, ZNF280C, LAMC1, PLEKHA1, SMARCA1, HYPK, PPP3R1, PFKM, SPTAN1, PDLIM1, PRRC2C, DLG5, CIRSR, AUTS2, NUCB2, SYNE1, IPO5, NPAS2, USP37, DIAPH1, CDON, RPS6, RPS24, DKC1, ZC3H11A, ZKSCAN1, AK6, ZNF512, FAM199X, MIER1, NIPSNAP1, AZIN1, CFL1, CRK, FHL1, STK26, EIF3E, RPL19, GATAD2B, EIF3H, RFLNB, CTNNB1, GFPT1, PHF3, TCOF1, VEZF1, ADSL, NT5C3B, ARG2, QSER1, BLTP2, CDC42SE1, ACP1, DCTN1, HSDL2, NGFR, BAP1, RPGR, RUFY1, PRKAR2B, CIT, POLR2B, USP6NL, REV3L, NPTN, KRIT1, CTNNA1, AGTPBP1, FBH1, AMOTL1, EIF3K, PPFIA2, PMAIP1, LMNB1, DTNA, CIZ1, IARS2, IER2, PPDPF, NDUFS5, GLG1, LRPPRC, RNF38, ATP5F1A, AFTPH, EP300, GBF1, DHX9, SCARF2, RAB43, CALR, TP53BP2, FLNC, SORT1, EIF5A, UXT, STX12, CAND1, ACBD5, BTBD2, BAZ2B, RBSN, IBA57, IK, MIA3, NSD3, DYRK3, BTG3, FLT1, KDM3B, ARL6IP1, DSP, ITM2B, GIT2, H3-3B, EIF3L, ZNF445, DMAC2, EIF3I, KHDRBS1, ARF1, KMT2A, ALMS1, PAPOLA, UACA, ZBTB11, GABARAP, RRP1, ADD1, FBXL3, SLX4, MASTL, FYCO1, TBC1D4, MTUS1, RANBP1, THOC2, NBN, MRPS7, PACS1, TBC1D9, MEPCE, NSUN2, RBBP7, VAMP3, CCT5, OSBPL1A, MRS2, PABPC1, NKX6-1, DIDO1, PABPC3, ARHGAP35, MDK, ZFR, TFRC, BECN1, NUCKS1, TBL1X, ARL2, C2CD5, ALDH9A1, TRIM33, PPP1CC, NOTCH2, WDR43, ZMAT2, PPP4C, ARHGEF12, HMGB2, NCAPH, ANKRD11, NCAPG2, KIT, ATP1A1, YOD1, RADX, FXYD5, CBX1, PLCB3, ATP5F1B, S100A10, TOM1L1, ACVR2B, PLEKHB2, CNTNAP1, EYA1, TRIM44, ASPH, MAPRE3, MLLT10, TRRAP, MRPL51, DOCK7, TPD52, PDCD6IP, RNF220, SMARCC2, ANTKMT, CLTC, CUL4B, EPS15, PSMA4, MYH9, CEP295, ARFGEF2, SMARCA2, SNRPD1, CYFIP2, SNRPD3, MYO10, JPT2, VPS4A, HDAC3, TLE4, DDB1, DUS3L, BDP1, ATAD3A, NENF, XPO1, RTRAF, SPDL1, HUWE1, PRDM4, HIVEP2, PRPSAP2, BUB3, ASPM, PSMB2, GOLGA4, SEC23A, MAP1B, TPPP3, TOP2B, SRSF4, TCEAL8, CTSA, KIF3B, VPS35, UBE2Z, TSC1, ASH1L, DDX18, METAP1, PAG1, ZBTB24, BARX2, R3HDM1, MFN2, PPARD, NUCB1, IFT57, SMC5, CCNK, MTMR2, MTX1, COIL, CNTRL, HSPA13, JMJD1C, PLD2, RAB3GAP2, NCKAP1, CWC27, FZD6, PXK, TOMM70, CRTAP, PSMD8, MANEA, GGPS1, RDX, PEBP1, ERCC3, RIOK1, NXPE3, SH3GLB1, VIM, ANKHD1, UBA3, PHACTR4, FEM1B, PXDN, SAV1, PSME4, APPL1, ZER1, MPHOSPH6, DEDD, MAP9, AHCYL1, LAT, RPL28, SASH1, DNAJA1, MCM7, GCC2, SLC7A6, CCDC47, SLC39A6, CORO1C, RAD23A, RSF1, CDK4, AMOT, SGPL1, RPS6KA3, ABL1, YLPM1, RBBP5, PAF1, MATR3, SRBD1, PIAS3, SLC52A2, MRPL32, MRPS33, HDLBP, RBM3, MRE11, LRBA, RYK, RAD50, SRP72, MCM2, USP40, SEC11A, NPAT, ZFYVE16, NAP1L4, SUPV3L1, UBR3, HEY1, MACF1, SLU7, LRRFIP1, PPFIA1, LEO1, OSGIN2, HTT, UXS1, MCCC2, FBXL20, ATP6AP1, CHTF8, SORL1, VEZT, TMEM248, CBL, LBR, ZC3H15, PLS3, CTNNAL1, CKAP2, CSNK1D, SKIC3, LGR4, ARL5B, PPIG, RAB23, C1orf21, STX6, PAFAH1B1, FZD5, ARID4B, BOD1L1, PRMT2IP, PAPOLG, PLAGL2, RABEP1, TMCC1, MAML1, LAMB1, CPSF2, WDR1, TBCA, GZF1, CD276, MCM3, ALYREF, TIAM1, DIP2B, TCEAL4, CASC3, BRCA1, DCTN2, RPS4X, JUN, MED1, SETDB1, RDH11, AIMP1, ICE1, MANF, TNIK, ATP8B2, POLR1A, DIAPH3, HIPK3, ZBTB44, RNF145, MTMR1, ARID5B, KNTC1, STXBP1, DPH5, SACK1D, VHL, EXTL3, MTURN, MAVS, MSH6, GLS, TKT, IGFBP5, EXT1, EPB41L2, AFF4, USP9X, SDAD1, HMGN5, PPP1R8, KARS1, CYTH1, CLNS1A, JPT1, HMGCR, SEPTIN6, BRCA2, SMARCAD1, BMS1, ELOA, MSANTD4, RIOX2, NCAM1, ZNF770, ACVR1B, FBN2, ADNP, BCL9, YRDC, GPATCH8, TRIR, CTPS1, NSD2, YIPF5, HADHA, PFDN2, CLCN3, FIBP, CTDSPL, PHAX, TP53BP1, DST, GOLGA5, IMPDH2, DNMT1, CERK, CLN5, NOM1, IPO7, PCM1, RARB, APOOL, CCNG1, MAP1A, PAXBP1, HNRNPR, SALL2, PDS5A, HTATSF1, KHSRP, GNPTAB, PSMD1, PMPCB, FXR1, MAN1A2, MYO6, KPNA3, DDX46, WSB1, PUS1, GDI2, SCP2, PDXDC1, PHTF1, LTB4R, COLEC12, ATF3, TMEM263, PFN1, POGLUT3, HIF1A, PROSER1, ZNF24, ENPP1, OR1K1, LMBR1, LPCAT1, PCNA, HNRNPDL, RBL1, NOC2L, MYH10, PPIL4, HAT1, NACC1, FANCI, NME1, CCT4, ECT2, ZCCHC14, STAG2, QARS1, STT3B, PRDX1, MLX, EIF2AK4, DHX37, MXRA7, FAF2, RBL2, NSD1, PAXIP1, UNG, XRN1, AKAP10, LAMP2, AMZ2, XRCC5, ZBTB33, SALL1, PDHA1, EMILIN2, NDRG4, WDR44, CEP170, MSL2, SMARCA4, KDELR2, NSF, BAG3, IL13RA1, PTCD3, LRRC8D, CDKN1A, RANBP2, CACHD1, GNB1, OBI1, EIF5B, MED25, KAT6B, MTOR, GMEB1, PRPF38B, GMPS, MAP7D2, TSPAN3, HNRNPU, KLHL9, EIF2AK1, NAP1L1, ZHX1, ABHD10, ETFA, PIP5K1C, GNPAT, FAM217B, FAM222B, KLHDC3, TUFM, FOXF2, CTTNBP2NL, TNPO1, CCNI, DAP3, INVS, MAGED2, GLO1, GHITM, CDC123, SCAMP4, PRPF39, CAPRIN1, CADM1, CRACD, LYRM7, CELSR3, TNRC6C, ANP32E, NFE2L2, DHX33, EIF4EBP2, MTHFD2, SPRYD3, PTK2, LRCH2, ATG13, CDV3, PKM, AP2B1, SRSF10, DCTN4, DIXDC1, AQR, HACD3, SIN3A, SCARB2, DDX1, CALU, CCDC34, NCOA5, PSMB7, MMACHC, BLCAP, TTC1, HSPA4, COPB2, USP33, LYAR, YWHAE, GRSF1, HEXIM1, PRKCSH, PTPN12, SMCHD1, ERP44, MAK16, EPHA7, FOXP1, OPTN, SLC1A5, INTS8, NKRF, PITPNA, PMPCA, ATP11C, POLA1, ZMYM1, DOCK4, TAB2, KIF1A, B4GAT1, HDGFL3, KDM1A, FNIP2, RBM12B, PPM1G, UBA2, ANKRD33, MYO1D, CPE, AIFM3, CBX2, BLOC1S5, ORC2, LIMA1, NBR1, ATP13A3, ADAM9, DPP9, LNPK, BCLAF1, TSC2, EIF3D, HELLS, DICER1, FNBP1L, ANP32B, ROCK2, CLSTN1, RPL10A, CLGN, NEO1, RPL14, QKI, RBM12, COX15, CNTN1, SLC3A2, AEN, LMAN1, PUM3, NEFM, TCEAL9, LYSMD3, GPS1, CWC15, GPBP1, EPHA3, CLDND1, SLC4A7, BTF3, B2M, EIF2A, PKN2, UCHL3, ATM, TRAPPC11, ATP5IF1, PTPN3, HSBP1, AP3B1, TBK1, PYCR3, EXOSC10, RPL30, TNKS2, PRICKLE1, STAT3, ECI2, FAM193A, PHTF2, SRP14, RANBP9, NUP88, SMARCA5, DLG3, SELENOF, ITPRID2, DAZAP2, CDC27, PASK, MSH2, GDF11, OXLD1, BFAR, CWC22, NONO, FNDC3A, GPHN, SEC62, KIF20B, DCBLD2, MRPS5, RNF6, GPR107, MBD6, APEX1, GINM1, CECR2, ADAMTS1, ZMPSTE24, LRATD2, SENP6, AMD1, MGME1, FYN, C5orf15, DROSHA, RALBP1, LDHA, WDR90, TRAPPC10, DIS3, HDAC1, SHISA5, GLCE, FLG, DNAJC10, SPCS1, DHRS2, ZNF768, OVGP1, FBXO22, SRSF2, NBPF3, CSTF3, RAB5C, TRIP10, DENND4C, SMAP2, ERO1A, RNF41, PGD, HMG20A, UGGT1, PLAG1, KPNA2, ACAT1, TIAL1, NUP214, PPP2R2A, CYP27B1, RNF20, TENT4A, TRAP1, SLBP, ZC3H7A, DLD, DBR1, CDH2, NEK1, PRRC1, PIP4K2A, LCOR, SMAP1, CENPU, DDX21, EEA1, PDCD4, MYL6, CLASRP, EIF3A, IRS4, MTIF3, C11orf24, ESD, EEF1G, CDCA7L, MED14, MYO1C, COG2, PI4K2B

Column: pone.0060788.s002.xls-R521G_SE_psg-Gene
Genes (67): AAMP, PARP1, PIERCE2, RSL1D1, GNAS, C1QBP, RPL34, SNRNP70, RPS24, RMDN2, B9D1, ANP32B, MCM5, AMOT, PRKDC, NUCKS1, MACROH2A1, ZPR1, ATP1A1, SFPQ, GRK6, ENO1, FAM120A, H3-3B, SUPT16H, FASN, EIF3F, RTF1, EWSR1, CLTC, TRIM28, PHGDH, TXNDC17, RPS19, PKM, IK, SSRP1, MCM2, IMPDH2, SRRM2, PELP1, FAM50A, RPL19, MYL6B, MAP4, HDAC2, RPL35, CC2D1A, IRAK1, CYTH3, FUS, SHMT2, TCERG1, EIF4G1, RPS6, ANO8, MYO10, EEF2, EXOSC10, GIGYF2, DROSHA, BRD4, MAP4K4, ANKLE2, EIF4G2, TMEM131L, TOM1
